Paper: PMC6113367
Source: Rummagene, which extracts columns of genes from supplementary tables. Genes are given as human symbols even where the study used another organism, and not in the table's order.

Column: Table_1.XLSX-Sheet1-Unnamed_1
Caption: Supplementary Table **S1**  Click here for additional data file
Genes (132): RAB22A ANXA11 EVI5 WASHC4 ANXA2 COPB2 EPN2 DOCK1 SEC24C CEACAM1 AP3S1 RABGEF1 RAB29 IGF2R KIF13B STX2 SNX16 SNX5 CDC42 KIF18A RAB6B SAR1A AP1G1 CHMP2A CHMP4C NSF SNAP25 VAMP4 VAMP3 RAB6A STXBP2 COPA RAB7A GOPC CTSS GCA SNX17 ARFGAP2 UNC13B PI4K2A ALS2 MYO5B ERBIN RAB8B COPG2 GAPVD1 VPS36 CLN5 EXOC7 VAMP2 CTSD RAB7B ASAH1 CNIH4 DNAJC13 RAB11FIP2 STX16 CDK5 UNC93B1 EXOC5 CLN3 ARL1 BET1L EHD2 IGF2 STX4 PHETA2 RAB5B ARFGAP1 HGS VTI1B RAB3IP RAB38 ALG2 VPS13A STX12 GIPC1 SEC23A SNX18 RAB12 RAB3A KIF5C RAB3D AP2M1 STX6 ANXA1 COPG1 IGF1 VPS37B HOOK1 STXBP1 RAB11FIP1 BNIP1 CHMP4B CLINT1 STX8 KIF1C ARFGAP3 STX11 RUBCN ACKR3 GCGR COPB1 RAB5C RAB11A CHMP5 KIF1A STX3 COPZ2 CASK CAMK2G RAB10 VPS26A RIN1 AP2S1 KIF20A DAB2 RABEP1 FCAR EHD3 ERC1 CTSH EHD4 CERT1 RAB5A ARF4 SEC31A ANXA5 DERL1 AP1S1 AP3B1 SEC24A
